Source: Rummagene, which extracts columns of genes from supplementary tables. Genes are given as human symbols even where the study used another organism, and not in the table's order.

Genes (284): ACTB, ACVR1, ACVR2A, ALB, ALK, AMER1, APC, APOB, AR, ARID1A, ARID1B, ARID2, ASXL1, ASXL2, ATM, ATP6AP1, ATP6V1B2, ATRX, AXIN1, AXIN2, B2M, BAP1, BCL10, BCL2, BCL6, BCOR, BCORL1, BLM, BMPR1A, BRAF, BRCA1, BRCA2, BRCC3, BRD7, BUB1B, CALR, CARD11, CBFB, CBL, CCND1, CCND3, CD58, CD79B, CDC73, CDH1, CDK12, CDK4, CDK6, CDKN1A, CDKN1B, CDKN1C, CDKN2A, CDKN2B, CDKN2C, CEBPA, CHD2, CHD4, CHEK2, CIDEB, CREBBP, CSF1R, CSF3R, CTCF, CTNNB1, CTR9, CUX1, CXCR4, DAXX, DDX3X, DGCR8, DICER1, DIS3, DIS3L2, DNM2, DNMT3A, DNMT3B, DROSHA, EBF1, EEF1A1, EGFR, ELF3, EP300, EPHA5, ERBB2, ERBB3, ERBB4, ERCC2, ERCC5, ERG, ETNK1, ETV6, EZH2, FANCA, FANCD2, FANCG, FAT1, FAT2, FAT4, FBXW7, FGA, FGFR1, FGFR2, FGFR3, FGFR4, FH, FLT3, FOXA1, FOXA2, FOXL2, FOXO1, FOXP1, FOXQ1, GATA1, GATA2, GATA3, GNA13, GNAQ, GNAS, GNB1, GPAM, GPC3, H1-2, H1-3, H1-4, H1-5, H2BC5, H3-3A, H3-3B, H3C2, HDAC4, HNF1A, HOXB3, HRAS, IDH1, IDH2, IKZF1, IKZF3, IL6ST, IL7R, IRF8, JAK1, JAK2, KDM3B, KDM5C, KDM6A, KEAP1, KIT, KLF4, KMT2A, KMT2B, KMT2C, KMT2D, KMT2E, KRAS, LEF1, LZTR1, MAP2K1, MAP2K2, MAP3K4, MAPK1, MAX, MBD1, MED12, MEF2B, MEN1, MET, MGA, MLH1, MLLT1, MPL, MSH2, MSH6, MTOR, MUTYH, MYC, MYCN, MYD88, MYOD1, NBN, NCOR1, NF1, NF2, NFE2L2, NONO, NOTCH1, NOTCH2, NOTCH3, NOTCH4, NPM1, NRAS, NTHL1, NTRK3, NYNRIN, PALB2, PAX5, PBRM1, PDGFRA, PHF6, PHOX2B, PIK3C2A, PIK3CA, PIK3CD, PIK3CG, PIK3R1, PIK3R2, PIK3R3, PIM1, PKD1, PMS2, POLE, POT1, POU2F2, PPM1D, PRDM1, PRKAR1A, PTCH1, PTEN, PTPN11, RAD21, RAF1, RB1, RBM10, RECQL4, REST, RET, RLIM, RPL22, RPS6KA3, RRAGC, RUNX1, RXRA, SALL4, SDHA, SDHAF2, SDHB, SDHC, SDHD, SETBP1, SETD2, SF3B1, SH2B3, SIX1, SIX2, SMAD4, SMARCA4, SMARCB1, SMC3, SMO, SOCS1, SOS1, SPEN, SPI1, SRSF2, STAG2, STAT3, STAT6, STK11, SUFU, SUZ12, TARBP2, TBL1XR1, TCF3, TERT, TET2, TG, TMEM127, TNFAIP3, TNFRSF14, TNRC6B, TP53, TP63, TRIM28, TRIM37, TRIP13, TSC1, TSC2, U2AF1, VHL, WRN, WT1, XPO1, XPO5, ZEB1, ZRSR2
Column: EMS222181-supplement-Table_S1.xlsx-S6-Table_S6_Genes_included_in_the_baitset_for_targeted_NanoSeq

Genes (279): ACTB, ACVR1, ACVR2A, ALB, ALK, AMER1, APC, APOB, AR, ARID1A, ARID1B, ARID2, ASXL1, ASXL2, ATM, ATP6AP1, ATP6V1B2, ATRX, AXIN1, AXIN2, B2M, BAP1, BCL10, BCL2, BCL6, BCOR, BCORL1, BLM, BMPR1A, BRAF, BRCA1, BRCA2, BRCC3, BRD7, BUB1B, CALR, CARD11, CBFB, CBL, CCND1, CCND3, CD58, CD79B, CDC73, CDH1, CDK12, CDK4, CDK6, CDKN1A, CDKN1B, CDKN1C, CDKN2B, CDKN2C, CEBPA, CHD2, CHD4, CHEK2, CIDEB, CREBBP, CRLF2, CSF1R, CSF3R, CTCF, CTNNB1, CTR9, CUX1, CXCR4, DAXX, DDX3X, DGCR8, DICER1, DIS3, DIS3L2, DNM2, DNMT3A, DNMT3B, DROSHA, EBF1, EEF1A1, EGFR, ELF3, EP300, EPHA5, ERBB2, ERBB3, ERBB4, ERCC2, ERCC5, ERG, ETNK1, ETV6, FANCA, FANCD2, FANCG, FAT1, FAT2, FAT4, FBXW7, FGA, FGFR1, FGFR2, FGFR3, FGFR4, FH, FLT3, FOXA1, FOXA2, FOXL2, FOXO1, FOXP1, FOXQ1, GATA1, GATA2, GATA3, GNA13, GNAQ, GNAS, GNB1, GPAM, GPC3, H1-2, H1-3, H1-4, H1-5, H2BC5, H3-3A, H3-3B, H3C2, HDAC4, HNF1A, HOXB3, HRAS, IDH1, IDH2, IKZF1, IKZF3, IL6ST, IL7R, IRF8, JAK1, JAK2, KDM3B, KDM5C, KDM6A, KEAP1, KIT, KLF4, KMT2A, KMT2B, KMT2C, KMT2D, KMT2E, KRAS, LEF1, LZTR1, MAP2K1, MAP2K2, MAPK1, MAX, MBD1, MED12, MEF2B, MEN1, MET, MGA, MLH1, MLLT1, MPL, MSH2, MSH6, MTOR, MUTYH, MYC, MYCN, MYD88, MYOD1, NBN, NF1, NF2, NFE2L2, NONO, NOTCH1, NOTCH2, NOTCH3, NOTCH4, NPM1, NRAS, NTHL1, NTRK3, NYNRIN, PALB2, PAX5, PBRM1, PDGFRA, PHF6, PHOX2B, PIK3C2A, PIK3CA, PIK3CD, PIK3CG, PIK3R1, PIK3R2, PIK3R3, PIM1, PKD1, PMS2, POLE, POT1, POU2F2, PPM1D, PRDM1, PRKAR1A, PTCH1, PTEN, PTPN11, RAD21, RAF1, RB1, RBM10, RECQL4, REST, RLIM, RPL22, RPS6KA3, RRAGC, RUNX1, RXRA, SALL4, SDHA, SDHAF2, SDHB, SDHC, SDHD, SETBP1, SETD2, SF3B1, SH2B3, SIX1, SIX2, SMAD4, SMARCA4, SMARCB1, SMC3, SMO, SOCS1, SOS1, SPEN, SPI1, SRSF2, STAG2, STAT3, STAT6, STK11, SUFU, SUZ12, TARBP2, TBL1XR1, TCF3, TERT, TET2, TG, TMEM127, TNFAIP3, TNFRSF14, TNRC6B, TP53, TP63, TRIM28, TRIM37, TRIP13, TSC1, TSC2, U2AF1, VHL, WRN, WT1, XPO5, ZEB1, ZRSR2
Column: EMS222181-supplement-Table_S1.xlsx-S12-Unnamed_5; EMS222181-supplement-Table_S1.xlsx-S14-Table_S14_Output_from_selection_analyses_of_targeted_NanoSeq_data_using_dnds

Genes (1510): A1BG, AAK1, ABCA1, ABCA4, ABCB10, ABCB11, ABCC11, ABCC2, ABCF1, ABCG5, ABCG8, ABHD1, ABI3BP, ACAD11, ACE2, ACER2, ACKR1, ACKR2, ACKR3, ACOT12, ACOT4, ACSL6, ACSS3, ACTN2, ACTR3C, ACVR1C, ACY3, ADAM22, ADAM28, ADAMTS17, ADAMTS8, ADAP1, ADAT1, ADCY10, ADCY7, ADCYAP1R1, ADGRD1, ADGRE3, ADGRG3, ADGRG5, ADGRG6, ADGRG7, ADRA1A, ADRA2A, ADRB2, ADTRP, AFP, AGAP2, AGAP4, AGMO, AGXT2, AHI1, AHNAK2, AHSP, AIMP1, AJAP1, AK1, AKAP9, AKR1B10, ALDH3A1, ALKAL2, ALPK2, ALS2, AMACR, AMHR2, AMPH, ANKDD1A, ANKHD1, ANKHD1-EIF4EBP3, ANKRD11, ANKRD12, ANKRD17, ANKRD26, ANKRD35, ANKRD36, ANKRD36B, ANKRD36C, ANKRD55, ANKRD65, ANKS4B, ANO1, ANO9, ANP32B, ANXA10, AOC1, AOX1, AP3D1, APOA4, APOBEC3H, APOC2, APOD, AQP4, AQP7, AQP9, ARHGEF16, ARHGEF35, ARHGEF37, ARID3C, ARID4A, ARID4B, ARL13B, ARMH4, ASAH2, ASB4, ASIC1, ASTN1, ATOSA, ATP13A3, ATP1A2, ATP1B2, ATP2B1, ATP5ME, ATP6V1E2, ATP7B, ATRX, B3GALT5, B4GALNT3, B4GALT6, BABAM1, BANK1, BATF, BAZ1A, BAZ1B, BAZ2A, BAZ2B, BBOX1, BBX, BCAS1, BCAT2, BCL11A, BCL2L14, BDP1, BEND7, BHLHA15, BHLHE22, BHLHE40, BICDL1, BIRC3, BMAL2, BMX, BOD1L1, BPIFB2, BPTF, BRCA2, BRD10, BRD2, BRD3, BRD4, BRD9, BTAF1, BTBD16, BTC, BTLA, BTN3A2, C11orf21, C14orf180, C16orf54, C1QTNF3, C1QTNF4, C1orf210, C1orf35, C3orf52, C3orf85, C4A, C4B, C4orf36, C6orf132, C6orf141, C9orf152, CA1, CA5A, CA9, CABP1, CACNA1D, CACNB2, CADM2, CADPS, CALD1, CAMK2N2, CAMP, CAPN3, CAPN6, CARD11, CARNS1, CASP8AP2, CASQ2, CASR, CBLC, CBLN1, CBLN4, CCAR1, CCDC112, CCDC126, CCDC136, CCDC141, CCDC142, CCDC144A, CCDC146, CCDC152, CCDC158, CCDC174, CCDC18, CCDC184, CCDC191, CCDC196, CCDC25, CCDC28B, CCDC30, CCDC34, CCDC69, CCDC74A, CCDC8, CCDC88A, CCDC91, CCL19, CCL24, CCN3, CCR2, CCR4, CD160, CD163L1, CD1C, CD1D, CD1E, CD200R1, CD247, CD28, CD300C, CD46, CD5, CD8B, CDA, CDH16, CDH23, CDHR1, CDHR2, CEACAM3, CEACAM4, CEACAM6, CEBPA, CELSR1, CEMIP, CEMIP2, CENPE, CEP290, CEP72, CES1, CFAP53, CFB, CFHR1, CFHR3, CFHR4, CFHR5, CGREF1, CHAC1, CHD2, CHD4, CHD6, CHD7, CHD9, CHGB, CHI3L1, CHMP4A, CHRDL1, CHRDL2, CHRM3, CHST1, CHST9, CHSY3, CIB2, CIDEC, CIP2A, CIRSR, CKMT2, CLDN14, CLDN16, CLDN23, CLEC12A, CLEC9A, CLIC5, CLOCK, CLRN3, CLSPN, CLTRN, CMA1, CMSS1, CMTR2, CNDP1, CNKSR1, CNKSR2, CNOT2, CNR2, CNTN1, CNTNAP2, CNTNAP3, COBL, COCH, COG8, COIL, COL11A2, COL8A2, COL9A2, COX7A1, COX8A, CPEB2, CPN1, CPNE7, CR1, CRABP2, CRB3, CRIP3, CRPPA, CRTAC1, CRYAA, CRYAB, CRYBG1, CRYBG2, CSDC2, CSPP1, CTLA4, CTNND2, CTR9, CTSG, CTXN1, CUX2, CWC27, CWF19L2, CX3CR1, CXCL1, CXCL13, CXCL3, CXCR3, CXCR6, CXorf38, CYP11A1, CYP17A1, CYP1A1, CYP1A2, CYP26A1, CYP2A13, CYP2A6, CYP2A7, CYP2C18, CYP3A43, CYP3A5, CYP4F22, CYP4X1, CYP4Z1, CYP51A1, CYP7A1, DAAM1, DAB1, DACT2, DAO, DCDC1, DCLRE1C, DDC, DDX10, DDX18, DDX21, DDX27, DDX3X, DDX3Y, DDX46, DDX55, DEFB132, DEGS2, DEPDC7, DFFA, DHRS9, DIABLO, DIO1, DIRAS1, DIRAS3, DKK2, DLGAP1, DMXL2, DNA2, DNAAF10, DNAH1, DNAH14, DNAH2, DNAH5, DNAH6, DNAJC1, DNAJC2, DNASE2B, DNM3, DNMT1, DNMT3L, DPH1, DPP10, DRD1, DSC2, DSG1, DSTYK, DTWD2, DUSP1, DUSP16, DUSP18, DUSP9, DYNC1I2, DYNC2I1, DYNLT5, DZIP3, EBF2, ECRG4, EDC4, EEF1A2, EFCAB12, EHF, EIF1AY, EIF2S2, EIF3J, EIF5B, ELF1, ELFN1, ELL, ELOVL2, ELOVL5, ELOVL6, EMP3, ENPP2, ENPP4, ENPP5, EPB42, EPHA1, EPHA3, EPHB1, ERAP2, ERICH1, ERLN, ERO1B, ERVK3-1, ESF1, ESRP2, ETNPPL, EYS, F11, F13B, FAAP24, FADS2, FAM133B, FAM161A, FAM162B, FAM167A, FAM167B, FAM186B, FAM20A, FAM221A, FAM228B, FAM43B, FAM81A, FAM89B, FAM91A1, FAS, FASLG, FASN, FAT1, FBF1, FBLL1, FBN2, FBXL14, FBXL3, FBXO39, FBXO41, FBXW7, FCAMR, FCER1A, FCHO1, FCRL3, FCRL6, FETUB, FGF1, FGF12, FGF14, FGF19, FGF2, FGF21, FGF23, FGF7, FHDC1, FHIP2A, FHIP2B, FHL5, FIGNL2, FILIP1, FLRT3, FLT3, FMO3, FN1, FNBP4, FNDC10, FOXA1, FOXN2, FOXN4, FOXO6, FOXP1, FOXQ1, FRA10AC1, FRG1, FRMPD1, FRRS1, FRRS1L, FUT3, FXYD1, FYB1, FZD3, GABRB3, GABRE, GAL3ST1, GALM, GALNT3, GAPT, GAS2, GASK1A, GBA3, GBP7, GCC2, GCLC, GCNT1, GCNT2, GCNT3, GCNT4, GCSAM, GDA, GDF15, GDF7, GDNF, GET4, GFI1, GHRL, GIGYF2, GJB2, GJC3, GJD3, GK, GK5, GKAP1, GLDC, GLOD5, GLRB, GLUD2, GLYATL1, GLYR1, GMNC, GNAL, GNG4, GNL3L, GOLGA4, GOLGA6B, GOLGA7B, GOLGA8M, GP1BA, GPATCH4, GPHRB, GPR137C, GPR18, GPR39, GPR68, GPR75, GPRIN3, GPX2, GRAMD1B, GREB1, GREB1L, GREM1, GRHL1, GRID1, GRIP2, GRM8, GSTM1, GSTM3, GTSF1, GUCA2B, GYPA, GZMK, H2BC4, HAUS7, HBD, HBG1, HBG2, HBM, HCFC2, HDC, HEATR4, HEMGN, HEPACAM, HERC3, HERPUD1, HGH1, HIF3A, HLA-DOB, HLA-DQB2, HMCN2, HMGA2, HMGCR, HMGCS1, HMGN5, HMGXB4, HNF4G, HOOK3, HORMAD2, HOXA5, HPGD, HPGDS, HSD17B3, HSP90AA1, HSPA12A, HSPB7, HTR7, HUNK, ICAM4, ICOS, IDO1, IDO2, IFI27L2, IFNGR1, IGFN1, IGSF23, IGSF9, IHH, IKZF3, IL10, IL17RB, IL18R1, IL18RAP, IL1B, IL1RAPL2, IL22RA1, IL27, IL2RA, IL2RB, IL7, ILDR2, INAVA, INHBC, INHBE, IP6K3, IPCEF1, IQSEC3, IRF5, ISM1, ISY1, ITGA4, ITGAD, ITGB1, ITGB3, ITGBL1, ITIH1, ITK, ITPR2, ITSN2, IYD, JMJD1C, JMJD7-PLA2G4B, JPH1, KANK4, KAT2B, KAT6B, KBTBD6, KBTBD8, KCNA3, KCNB1, KCNC3, KCNE4, KCNJ10, KCNJ11, KCNJ12, KCNJ14, KCNJ15, KCNK13, KCNK17, KCNK3, KCNMB4, KCNQ4, KCNT2, KCNU1, KDM5A, KDM5D, KDM6A, KEL, KIAA0319L, KIAA1549, KIAA2012, KIF17, KIF20B, KIF21A, KIF21B, KIF25, KIF27, KIF3A, KIF5B, KIN, KISS1, KL, KLF1, KLHDC7A, KLRC1, KLRF1, KMT2E, KNOP1, KPNA6, KRCC1, KRT222, KRT6C, KRT80, KTN1, L1CAM, LAMA1, LARP1B, LARP7, LBH, LBR, LCN2, LDAF1, LGALS2, LGR5, LGSN, LIAT1, LILRA4, LINGO4, LIPG, LNX1, LNX2, LOC124900467, LONRF3, LPP, LRATD1, LRCOL1, LRFN5, LRIG1, LRRC15, LRRC19, LRRC31, LRRC55, LRRC73, LRRC75A, LRRFIP1, LRRK1, LRRN3, LSAMP, LTB, LTK, LUC7L3, LY75, LY9, LYAR, LYPD1, LYPD6, LYSMD4, MAB21L4, MACROD2, MAGI1, MAGI3, MAL, MAMSTR, MAN1A1, MAN1A2, MANEA, MAP10, MAP1A, MAP1B, MAP9, MAPK4, MARS2, MB21D2, MBL2, MBOAT4, MC1R, MCCD1, MCHR1, MCM9, MED19, MEI1, MEI4, MELK, MEMO1, MEOX2, MEP1A, MET, METAP2, METTL16, METTL24, MEX3A, MFAP3L, MFAP5, MFSD2A, MFSD2B, MGAM, MGAT3, MGAT4C, MICOS10, MINDY2, MIPOL1, MKX, MLC1, MLLT1, MME, MNS1, MOGAT1, MOGAT2, MOGAT3, MOV10L1, MPHOSPH8, MPP2, MPP3, MPPED1, MPZL2, MREG, MRGPRF, MRO, MRPL23, MRPS5, MS4A4E, MSH5, MSLN, MSMO1, MST1R, MSX1, MTDH, MTF2, MTM1, MTMR7, MTRFR, MUC13, MUC5B, MYB, MYCBP2, MYCL, MYH3, MYH4, MYO10, MYO18A, MYO1A, MYO5B, MYO5C, MYO6, MYO7B, MYOCD, MYRIP, NAA15, NAA16, NAALAD2, NACAD, NAT2, NCMAP, NCOR1, NDRG4, NEB, NEK1, NEK10, NELL2, NEMF, NEU3, NEU4, NEXN, NFE2L3, NFIA, NFIB, NFIC, NFXL1, NHLRC1, NIPAL1, NIPAL3, NKAP, NKAPD1, NKAPL, NKTR, NLGN3, NLGN4Y, NLRC3, NLRP2, NLRP6, NMB, NMT1, NMT2, NOM1, NOMO2, NOP58, NOS1, NOTUM, NOVA1, NOXO1, NPAS3, NPC1L1, NPIPB12, NPIPB15, NPTX2, NR3C2, NRAP, NRBP2, NRCAM, NRDE2, NRG1, NRGN, NRP1, NRXN1, NRXN3, NSRP1, NTF3, NTN1, NUCB2, NUCKS1, NUDT12, NUDT13, OCLN, OFD1, ONECUT1, OR2I1, ORAI2, OSR1, OTC, OTUD7A, P2RX3, P2RX7, P2RY1, P2RY10, P2RY14, PABPC4, PACSIN1, PADI2, PAH, PAM16, PANK3, PAPPA2, PAQR3, PAQR5, PARD3, PARD3B, PARP15, PBDC1, PCDH17, PCDHGA12, PCDHGA2, PCDHGA6, PCDHGC3, PCP4L1, PCSK9, PDCD1, PDCD7, PDE3B, PDE7B, PDPN, PDS5B, PDX1, PDXP, PEAK3, PEAR1, PELP1, PEX1, PFKFB1, PGAM2, PGC, PGCKA1, PGPEP1, PHF14, PHF20, PHF20L1, PHIP, PHOSPHO1, PHOSPHO2, PHYHIP, PI15, PIERCE1, PIGR, PIGZ, PINLYP, PIP5K1B, PITPNB, PITPNM3, PKD2L1, PKHD1L1, PKLR, PKP2, PLA1A, PLA2G12B, PLA2G2D, PLCB1, PLCB4, PLCD3, PLCH1, PLCH2, PLEKHA4, PLEKHG7, PLEKHM3, PLIN1, PLN, PLP1, PLPP2, PLPP3, PLXDC1, PMM2, PMP2, PNISR, PNMA8B, POF1B, POLD1, POLR1F, POLR3GL, POU2AF1, POU2F2, POU2F3, POU5F1, PPBP, PPIG, PPM1H, PPP1R12A, PPP1R14A, PPP4R4, PRAMEF10, PRDM16, PRDM8, PREX2, PRF1, PRG4, PRIM2, PRKAR2A, PRKCE, PRKCQ, PROCA1, PRODH, PROZ, PRPF38B, PRPF40A, PRR15L, PRR18, PRR4, PRRC2C, PRRG2, PRRT3, PRRX1, PRSS12, PRSS35, PRSS53, PSIP1, PSMD1, PTCRA, PTGDR, PTGDR2, PTGER2, PTMS, PTPN14, PTPN22, PTPN7, PTPRJ, PURA, PXMP2, PYHIN1, PZP, QPCT, RAB13, RAB27B, RAB36, RAB38, RAB3A, RAB3B, RAB3C, RAB3IP, RAB42, RAB43, RAB4B, RAB5B, RABL6, RAD50, RADX, RALBP1, RASAL1, RASD1, RASEF, RASGRF2, RASGRP1, RASSF6, RBBP6, RBM20, RBM24, RBM25, RBM41, RBMX2, RBPJ, RBX1, RDH5, RDX, REG1A, REG3A, REL, RELL1, RELN, REST, RGMA, RGPD2, RGPD8, RGS16, RGS7BP, RHPN2, RIOK1, RIPK3, RIPK4, RND1, RNF145, RNF150, RNF180, RNF207, RNF217, RNF24, RNF31, RNFT2, ROCK1, ROR1, RORC, RP9, RPGRIP1, RPL17, RPL26, RPL37A, RPS4Y1, RPS6KL1, RSBN1, RSBN1L, RSF1, RTF1, RTL4, RTP3, RWDD1, S100A1, S100A6, S100B, S1PR2, S1PR4, SAA2, SAA4, SAFB2, SALL1, SALL4, SATB2, SBK1, SBNO1, SBSPON, SCAPER, SCART1, SCD5, SCGB3A1, SCN4B, SCN8A, SDCBP2, SDR42E1, SEC14L3, SEC24B, SEMA3A, SEMA3C, SERGEF, SERHL2, SERPINA3, SERTM2, SETD5, SFN, SFSWAP, SGCA, SGK1, SGK2, SGMS2, SGO1, SGPP1, SH2D1A, SH2D1B, SHANK2, SHISA2, SIDT1, SIGLEC15, SIRPB2, SIRPG, SLA2, SLAIN1, SLAMF1, SLAMF6, SLC12A1, SLC12A5, SLC12A8, SLC13A2, SLC16A12, SLC16A13, SLC16A5, SLC16A6, SLC16A7, SLC16A9, SLC17A1, SLC17A2, SLC17A3, SLC18A2, SLC19A3, SLC22A15, SLC22A25, SLC23A1, SLC23A3, SLC25A15, SLC25A48, SLC27A2, SLC28A1, SLC29A3, SLC2A10, SLC2A12, SLC30A1, SLC38A11, SLC38A2, SLC38A5, SLC3A1, SLC44A5, SLC45A2, SLC46A3, SLC4A1, SLC4A10, SLC4A4, SLC51B, SLC5A11, SLC5A9, SLC67A2, SLC6A1, SLC6A11, SLC6A12, SLC6A13, SLC7A9, SLCO1A2, SLCO1B1, SLCO4C1, SLF1, SLFN12L, SLITRK3, SLITRK4, SLTM, SLU7, SMAD1, SMAP1, SMARCA4, SMARCC1, SMC4, SMCR8, SMIM10, SMIM10L2A, SMIM10L2B, SMIM24, SMOC2, SNAI3, SNCG, SNRNP27, SOAT2, SON, SORCS1, SORCS2, SOWAHA, SOWAHB, SOWAHD, SOX4, SOX5, SPAG1, SPATA18, SPATA21, SPATA31H1, SPATC1L, SPDYC, SPEG, SPIC, SPINK1, SPNS3, SPSB2, SPTA1, SPTBN5, SPX, SRARP, SREK1, SREK1IP1, SRGAP2B, SRGAP2C, SRP72, SRPK2, SRRM1, SRRM3, SRSF11, SSTR1, SSTR2, ST3GAL1, ST8SIA3, STAP1, STARD4, STARD5, STARD8, STAT4, STBD1, STEAP1, STEAP2, STIL, STK26, STX16, STX1B, SUCNR1, SULT1B1, SULT1C2, SV2A, SYNE4, SYT15, TAF1D, TAF3, TAF4B, TBC1D32, TBX21, TC2N, TCEAL9, TCN1, TCOF1, TDG, TDRD6, TDRD9, TDRKH, TEKTIP1, TENM2, TENM4, TERB2, TESC, TFF2, TGFA, TGFBR2, THBS4, THEMIS, THOC2, THUMPD2, TIGD3, TIGIT, TIMD4, TIPE1, TJP3, TLCD5, TLE6, TLR8, TM6SF1, TM6SF2, TMC5, TMED6, TMEM154, TMEM158, TMEM170B, TMEM171, TMEM256, TMEM278, TMEM41A, TMEM45B, TMEM92, TMIGD2, TMPRSS2, TMSB4Y, TMT1A, TNFSF14, TNFSF8, TNNI2, TNR, TNRC6A, TNRC6B, TNRC6C, TOP1, TOP3B, TOX, TOX3, TPPP, TPRG1, TRA2B, TRAF3IP3, TRAT1, TREH, TRIM10, TRIM16, TRIM29, TRIM50, TRIM56, TRIM71, TRIOBP, TRPC5, TRPC6, TRPM8, TSHZ2, TSPAN10, TSPAN2, TSPAN32, TTBK1, TTC22, TTC3, TTC6, TTF1, TTLL7, TTN, TUBA3D, TUBB1, TUBB2B, TUBB4A, TUBGCP4, TWIST1, TXNDC5, U2SURP, UBAP2, UBASH3A, UBD, UBN1, UBXN4, UBXN7, UGDH, UGT1A1, UGT1A4, UGT1A6, UGT2A3, UGT2B11, UGT2B17, UGT3A1, UGT3A2, UNC5CL, UNC93A, UPF2, UPF3A, UPF3B, UPK3A, UPP2, USH2A, USHBP1, USP16, USP42, USP43, USP51, USP8, USP9Y, UTY, VAMP1, VAMP2, VAV2, VDR, VENTX, VEPH1, VPREB3, VWA7, WASF2, WASHC2C, WBP1, WBP4, WDR18, WDR36, WDR44, WDR70, WDR72, WDR97, WIPF2, WNK4, WNT3, WNT4, WNT5A, WWC1, WWC2, XCL2, XCR1, XNDC1N, YAF2, ZAP70, ZBTB16, ZBTB20, ZBTB7A, ZBTB7C, ZC3H12B, ZC3H12D, ZC3H13, ZC3H15, ZC3H6, ZCCHC17, ZCRB1, ZDHHC11, ZDHHC11B, ZDHHC20, ZDHHC23, ZFC3H1, ZFHX2, ZFHX4, ZFY, ZG16, ZGPAT, ZKSCAN1, ZMAT1, ZNF106, ZNF217, ZNF235, ZNF292, ZNF316, ZNF320, ZNF322, ZNF358, ZNF37A, ZNF395, ZNF418, ZNF442, ZNF462, ZNF567, ZNF570, ZNF597, ZNF648, ZNF671, ZNF683, ZNF700, ZNF714, ZNF749, ZNF793, ZNF804A, ZNF827, ZNF831, ZNF91, ZNG1C, ZNG1E, ZRSR2, ZYG11A
Column: EMS222181-supplement-Table_S1.xlsx-S15-Table_S15_Differentially_expressed_genes_between_platinum-exposed_and_platinum_naïve_liver

Genes (1545): A1BG, AAK1, ABCA1, ABCA4, ABCB10, ABCB11, ABCC11, ABCC2, ABCF1, ABCG5, ABCG8, ABHD1, ABI3BP, ACAD11, ACE2, ACER2, ACKR1, ACKR2, ACKR3, ACOT12, ACOT4, ACSL6, ACSS3, ACTN2, ACTR3C, ACVR1C, ACY3, ADAM22, ADAM28, ADAMTS17, ADAMTS8, ADAP1, ADAT1, ADCY10, ADCY7, ADCYAP1R1, ADGRD1, ADGRE3, ADGRG3, ADGRG5, ADGRG6, ADGRG7, ADRA1A, ADRA2A, ADRB2, ADTRP, AFP, AGAP2, AGAP4, AGMO, AGXT2, AHI1, AHNAK2, AHSP, AIMP1, AJAP1, AK1, AKAP9, AKR1B10, AKR1C8, ALDH3A1, ALKAL2, ALPK2, ALS2, AMACR, AMHR2, AMPH, ANKDD1A, ANKHD1, ANKHD1-EIF4EBP3, ANKRD11, ANKRD12, ANKRD17, ANKRD26, ANKRD35, ANKRD36, ANKRD36B, ANKRD36C, ANKRD55, ANKRD65, ANKS4B, ANO1, ANO9, ANP32B, ANXA10, AOC1, AOX1, AP3D1, APOA4, APOBEC3H, APOC2, APOD, AQP4, AQP7, AQP9, ARHGEF16, ARHGEF35, ARHGEF37, ARID3C, ARID4A, ARID4B, ARL13B, ARMH4, ASAH2, ASB4, ASIC1, ASTN1, ATOSA, ATP13A3, ATP1A2, ATP1B2, ATP2B1, ATP5ME, ATP6V1E2, ATP7B, ATRX, B3GALT5, B4GALNT3, B4GALT6, BABAM1, BANK1, BATF, BAZ1A, BAZ1B, BAZ2A, BAZ2B, BBOX1, BBX, BCAS1, BCAT2, BCL11A, BCL2L14, BDP1, BEND7, BHLHA15, BHLHE22, BHLHE40, BICDL1, BIRC3, BMAL2, BMX, BOD1L1, BOP1, BPIFB2, BPTF, BRCA2, BRD10, BRD2, BRD3, BRD4, BRD9, BTAF1, BTBD16, BTC, BTLA, BTN3A2, C11orf21, C14orf180, C16orf54, C1QTNF3, C1QTNF4, C1orf210, C1orf35, C3orf52, C4A, C4B, C4orf36, C6orf132, C6orf141, C9orf152, CA1, CA5A, CA9, CABP1, CACNA1D, CACNB2, CADM2, CADPS, CALD1, CAMK2N2, CAMP, CAPN3, CAPN6, CARD11, CARNS1, CASP8AP2, CASQ2, CASR, CBLC, CBLN1, CBLN4, CCAR1, CCDC112, CCDC126, CCDC136, CCDC141, CCDC142, CCDC144A, CCDC146, CCDC152, CCDC158, CCDC174, CCDC18, CCDC184, CCDC191, CCDC196, CCDC25, CCDC28B, CCDC30, CCDC34, CCDC69, CCDC74A, CCDC8, CCDC88A, CCDC91, CCL14, CCL15, CCL16, CCL18, CCL19, CCL24, CCL3L1, CCL4L1, CCL4L2, CCR2, CCR4, CD160, CD163L1, CD1C, CD1D, CD1E, CD200R1, CD247, CD28, CD300C, CD46, CD5, CD8B, CDA, CDH16, CDH23, CDHR1, CDHR2, CEACAM3, CEACAM4, CEACAM6, CEBPA, CELSR1, CEMIP, CEMIP2, CENPE, CEP290, CEP72, CES1, CFAP53, CFB, CFHR1, CFHR3, CFHR4, CFHR5, CGREF1, CHAC1, CHD2, CHD4, CHD6, CHD7, CHD9, CHGB, CHI3L1, CHMP4A, CHRDL1, CHRDL2, CHRM3, CHST1, CHST9, CHSY3, CIB2, CIDEC, CIP2A, CKMT2, CLDN14, CLDN16, CLDN23, CLEC12A, CLEC9A, CLIC5, CLOCK, CLRN3, CLSPN, CLTRN, CMA1, CMSS1, CMTR2, CNDP1, CNKSR1, CNKSR2, CNOT2, CNR2, CNTN1, CNTNAP2, CNTNAP3, COBL, COCH, COG8, COIL, COL11A2, COL8A2, COL9A2, COX7A1, COX8A, CPEB2, CPN1, CPNE7, CR1, CRABP2, CRB3, CRIP3, CRPPA, CRTAC1, CRYAA, CRYAB, CRYBG2, CRYBG3, CSDC2, CSPP1, CTLA4, CTNND2, CTR9, CTSG, CTXN1, CUX2, CWC25, CWC27, CWF19L2, CX3CR1, CXCL1, CXCL13, CXCL3, CXCR3, CXCR6, CXorf38, CYP11A1, CYP17A1, CYP1A1, CYP1A2, CYP26A1, CYP2A13, CYP2A6, CYP2A7, CYP2C18, CYP2D7, CYP3A43, CYP3A5, CYP4F22, CYP4X1, CYP4Z1, CYP51A1, CYP7A1, DAAM1, DAB1, DACT2, DAO, DCDC1, DCLRE1C, DCP1A, DDC, DDTL, DDX10, DDX18, DDX21, DDX27, DDX3X, DDX3Y, DDX46, DDX55, DEFB132, DEGS2, DEPDC7, DFFA, DHRS9, DIABLO, DIO1, DIRAS1, DIRAS3, DKK2, DLGAP1, DMXL2, DNA2, DNAAF10, DNAH1, DNAH14, DNAH2, DNAH5, DNAH6, DNAJC1, DNAJC2, DNASE2B, DNM3, DNMT1, DNMT3L, DPH1, DPP10, DRD1, DSC2, DSG1, DSTYK, DTWD2, DUSP1, DUSP16, DUSP18, DUSP9, DYNC1I2, DYNC2I1, DYNLT5, DZIP3, EBF2, ECRG4, EDC4, EEF1A2, EFCAB12, EHF, EIF1AY, EIF2S2, EIF3J, EIF5B, ELF1, ELFN1, ELL, ELOVL2, ELOVL5, ELOVL6, EMP3, ENPP2, ENPP4, ENPP5, EPB42, EPHA1, EPHA3, EPHB1, EPPK1, ERAP2, ERICH1, ERLN, ERO1B, ERVK3-1, ESF1, ESRP2, ETNPPL, EYS, F11, F13B, FAAP24, FADS2, FAM133B, FAM161A, FAM162B, FAM167A, FAM167B, FAM186B, FAM20A, FAM221A, FAM228B, FAM43B, FAM47E-STBD1, FAM81A, FAM89B, FAM91A1, FAS, FASLG, FASN, FAT1, FBF1, FBLL1, FBN2, FBXL14, FBXL3, FBXO39, FBXO41, FBXW7, FCAMR, FCER1A, FCHO1, FCRL3, FCRL6, FETUB, FGF1, FGF12, FGF14, FGF19, FGF2, FGF21, FGF23, FGF7, FHDC1, FHIP2A, FHIP2B, FHL5, FILIP1, FLRT3, FLT3, FMO3, FN1, FNBP4, FNDC10, FOXA1, FOXN2, FOXN4, FOXO6, FOXP1, FOXQ1, FRA10AC1, FRG1, FRMPD1, FRRS1, FRRS1L, FUT3, FXYD1, FYB1, FZD3, GABRB3, GABRE, GAL3ST1, GALM, GALNT3, GAPT, GAS2, GASK1A, GBA3, GBP7, GCC2, GCLC, GCNT1, GCNT2, GCNT3, GCNT4, GCSAM, GDA, GDF15, GDF7, GDNF, GET4, GFI1, GGNBP2, GHRL, GIGYF2, GJB2, GJC3, GJD3, GK, GK5, GKAP1, GLDC, GLOD5, GLRB, GLUD2, GLYATL1, GLYR1, GMNC, GNAL, GNG4, GNL3L, GOLGA4, GOLGA6B, GOLGA7B, GOLGA8M, GP1BA, GPATCH4, GPHRB, GPR137C, GPR18, GPR39, GPR68, GPR75, GPRIN3, GPX2, GRAMD1B, GREB1, GREB1L, GREM1, GRHL1, GRID1, GRIP2, GRM8, GSTM1, GSTM3, GSTT1, GTSF1, GUCA2B, GYPA, GZMK, HAUS7, HBD, HBG1, HBG2, HBM, HCFC2, HDC, HEATR4, HEMGN, HEPACAM, HERC3, HERPUD1, HFE, HGH1, HIF3A, HLA-DOB, HLA-DQB2, HMCN2, HMGA2, HMGCR, HMGCS1, HMGN5, HMGXB4, HNF4G, HOOK3, HORMAD2, HOXA5, HPGD, HPGDS, HSD17B3, HSP90AA1, HSPA12A, HSPB7, HSPB9, HTR7, HUNK, ICAM4, ICOS, IDO1, IDO2, IFI27L2, IFNGR1, IGFN1, IGSF23, IGSF9, IHH, IKBKG, IKZF3, IL10, IL17RB, IL18R1, IL18RAP, IL1B, IL1RAPL2, IL22RA1, IL27, IL2RA, IL2RB, IL7, ILDR2, INAVA, INHBC, INHBE, IP6K3, IPCEF1, IQCJ-SCHIP1, IQSEC3, IRF5, ISM1, ISY1, ITGA4, ITGAD, ITGB1, ITGB3, ITGBL1, ITIH1, ITK, ITPR2, ITSN2, IYD, JMJD1C, JMJD7-PLA2G4B, JPH1, KANK4, KAT2B, KAT6B, KBTBD6, KBTBD8, KCNA3, KCNB1, KCNC3, KCNE4, KCNJ10, KCNJ11, KCNJ12, KCNJ14, KCNJ15, KCNK13, KCNK17, KCNK3, KCNMB4, KCNQ4, KCNT2, KCNU1, KDM5A, KDM5D, KDM6A, KEL, KIAA0319L, KIAA1549, KIF17, KIF20B, KIF21A, KIF21B, KIF25, KIF27, KIF3A, KIF5B, KIN, KISS1, KL, KLF1, KLHDC7A, KLRC1, KLRF1, KMT2E, KNOP1, KPNA6, KRCC1, KRT222, KRT6C, KRT80, KTN1, L1CAM, LAMA1, LARP1B, LARP7, LBH, LBR, LCN2, LDAF1, LGALS2, LGR5, LGSN, LIAT1, LILRA4, LINGO4, LIPG, LNX1, LNX2, LOC102723407, LONRF3, LPP, LRATD1, LRCOL1, LRFN5, LRIG1, LRRC15, LRRC19, LRRC31, LRRC55, LRRC73, LRRC75A, LRRFIP1, LRRK1, LRRN3, LSAMP, LTB, LTK, LUC7L3, LY75, LY9, LYAR, LYPD1, LYPD6, LYSMD4, MAB21L4, MACROD2, MAGI1, MAGI3, MAL, MAMSTR, MAN1A1, MAN1A2, MANEA, MAP10, MAP1A, MAP1B, MAP9, MAPK4, MARS2, MB21D2, MBL2, MBOAT4, MC1R, MCCD1, MCHR1, MCM9, MED19, MEI1, MEI4, MELK, MEMO1, MEOX2, MEP1A, MET, METAP2, METTL16, METTL24, MEX3A, MFAP3L, MFAP5, MFSD2A, MFSD2B, MGAM, MGAT3, MGAT4C, MICOS10, MINDY2, MIPOL1, MKX, MLC1, MLLT1, MME, MNS1, MOGAT1, MOGAT2, MOGAT3, MOV10L1, MPHOSPH8, MPP2, MPP3, MPPED1, MPZL2, MREG, MRGPRF, MRO, MRPL23, MRPS5, MS4A4E, MSH5, MSLN, MSMO1, MST1R, MSX1, MT-ATP6, MT-ATP8, MT-CO1, MT-CO2, MT-CO3, MT-CYB, MT-ND1, MT-ND2, MT-ND3, MT-ND4, MT-ND4L, MT-ND5, MT-ND6, MTDH, MTF2, MTM1, MTMR7, MTRFR, MUC13, MUC5B, MYB, MYCBP2, MYCL, MYH3, MYH4, MYO10, MYO18A, MYO1A, MYO5B, MYO5C, MYO6, MYO7B, MYOCD, MYRIP, NAA15, NAA16, NAALAD2, NACAD, NAT2, NCMAP, NCOR1, NDRG4, NEB, NEK1, NEK10, NELL2, NEMF, NEU3, NEU4, NEXN, NFE2L3, NFIA, NFIB, NFIC, NFXL1, NHLRC1, NIPAL1, NIPAL3, NKAP, NKAPD1, NKAPL, NKTR, NLGN3, NLGN4Y, NLRC3, NLRP2, NLRP6, NMB, NMT1, NMT2, NOM1, NOMO2, NOP58, NOS1, NOTUM, NOVA1, NOXO1, NPAS3, NPC1L1, NPIPB15, NPTX2, NR3C2, NRAP, NRBP2, NRCAM, NRDE2, NRG1, NRGN, NRP1, NRXN1, NRXN3, NSRP1, NTF3, NTN1, NUCB2, NUCKS1, NUDT12, NUDT13, OCLN, OFD1, ONECUT1, OR2I1, ORAI2, OSR1, OTC, OTUD7A, P2RX3, P2RX7, P2RY1, P2RY10, P2RY14, PABPC4, PACSIN1, PADI2, PAH, PAM16, PANK3, PAPPA2, PAQR3, PAQR5, PARD3, PARD3B, PARP15, PBDC1, PCDH17, PCDH20, PCDHGA12, PCDHGA2, PCDHGA6, PCDHGC3, PCP4L1, PCSK9, PDCD1, PDCD7, PDE3B, PDE7B, PDPN, PDS5B, PDX1, PDXP, PEAK3, PEAR1, PELP1, PEX1, PFKFB1, PGAM2, PGC, PGCKA1, PGPEP1, PHF14, PHF20, PHF20L1, PHIP, PHOSPHO1, PHOSPHO2, PHYHIP, PI15, PIERCE1, PIGR, PIGZ, PIK3R6, PINLYP, PIP5K1B, PITPNB, PITPNM3, PKD1L3, PKD2L1, PKHD1L1, PKLR, PKP2, PLA1A, PLA2G12B, PLA2G2D, PLCB1, PLCB4, PLCD3, PLCH1, PLCH2, PLEKHA4, PLEKHG7, PLEKHM3, PLIN1, PLN, PLP1, PLPP2, PLPP3, PLXDC1, PMM2, PMP2, PNISR, PNMA8B, PNRC2, POF1B, POLD1, POLR1F, POLR2J3, POLR3GL, POU2AF1, POU2F2, POU2F3, POU5F1, PPBP, PPIG, PPM1H, PPP1R12A, PPP1R14A, PPP4R4, PRAMEF10, PRDM16, PRDM8, PREX2, PRF1, PRG4, PRICKLE4, PRIM2, PRKAR2A, PRKCE, PRKCQ, PROCA1, PRODH, PROZ, PRPF38B, PRPF40A, PRR15L, PRR18, PRR4, PRRC2C, PRRG2, PRRT3, PRRX1, PRSS12, PRSS35, PRSS53, PSIP1, PSMD1, PTCRA, PTGDR, PTGDR2, PTGER2, PTMS, PTPN14, PTPN22, PTPN7, PTPRJ, PURA, PXMP2, PYHIN1, PZP, QPCT, RAB13, RAB27B, RAB36, RAB38, RAB3A, RAB3B, RAB3C, RAB3IP, RAB42, RAB43, RAB4B, RAB5B, RABL6, RAD50, RADX, RALBP1, RASAL1, RASD1, RASEF, RASGRF2, RASGRP1, RASSF6, RBBP6, RBM20, RBM24, RBM25, RBM41, RBMX2, RBPJ, RBX1, RDH5, RDX, REG1A, REG3A, REL, RELL1, RELN, REST, RGMA, RGPD2, RGPD8, RGS16, RGS7BP, RHEX, RHPN2, RIOK1, RIPK3, RIPK4, RND1, RNF145, RNF150, RNF180, RNF207, RNF217, RNF24, RNF31, RNFT2, ROCK1, ROR1, RORC, RP9, RPGRIP1, RPL17, RPL26, RPL37A, RPS4Y1, RPS6KL1, RSBN1, RSBN1L, RSF1, RTF1, RTL4, RTP3, RWDD1, S100A1, S100A6, S100B, S1PR2, S1PR4, SAA2, SAA4, SAFB2, SALL1, SALL4, SATB2, SBK1, SBNO1, SBSPON, SCAPER, SCD5, SCGB3A1, SCN4B, SCN8A, SDCBP2, SDR42E1, SEC14L3, SEC16B, SEC24B, SEMA3A, SEMA3C, SERGEF, SERHL2, SERPINA3, SERTM2, SETD5, SFN, SFSWAP, SGCA, SGK1, SGK2, SGMS2, SGO1, SGPP1, SH2D1A, SH2D1B, SHANK2, SHISA2, SIDT1, SIGLEC15, SIRPB2, SIRPG, SLA2, SLAIN1, SLAMF1, SLAMF6, SLC12A1, SLC12A5, SLC12A8, SLC13A2, SLC16A12, SLC16A13, SLC16A5, SLC16A6, SLC16A7, SLC16A9, SLC17A1, SLC17A2, SLC17A3, SLC18A2, SLC19A3, SLC22A15, SLC22A25, SLC23A1, SLC23A3, SLC25A15, SLC25A48, SLC27A2, SLC28A1, SLC29A3, SLC2A10, SLC2A12, SLC30A1, SLC38A11, SLC38A2, SLC38A5, SLC3A1, SLC44A5, SLC45A2, SLC46A3, SLC4A1, SLC4A10, SLC4A4, SLC51B, SLC5A11, SLC5A9, SLC67A2, SLC6A1, SLC6A11, SLC6A12, SLC6A13, SLC6A16, SLC7A9, SLCO1A2, SLCO1B1, SLCO4C1, SLF1, SLFN12L, SLITRK3, SLITRK4, SLTM, SLU7, SMAD1, SMAP1, SMARCA4, SMARCC1, SMC4, SMCR8, SMIM10, SMIM10L2A, SMIM10L2B, SMIM24, SMOC2, SNAI3, SNCG, SNRNP27, SOAT2, SON, SORCS1, SORCS2, SOWAHA, SOWAHB, SOWAHD, SOX4, SOX5, SPAG1, SPATA18, SPATA21, SPATA31H1, SPATC1L, SPDYC, SPEG, SPIC, SPINK1, SPNS3, SPSB2, SPTA1, SPTBN5, SPX, SRARP, SRCIN1, SREK1, SREK1IP1, SRGAP2B, SRGAP2C, SRP72, SRPK2, SRRM1, SRRM3, SRSF11, SSTR1, SSTR2, ST3GAL1, ST8SIA3, STAP1, STARD4, STARD5, STARD8, STAT4, STEAP1, STEAP2, STIL, STK26, STX16, STX1B, SUCNR1, SULT1B1, SULT1C2, SV2A, SYNE4, SYT15, TAF1D, TAF3, TAF4B, TBC1D32, TBX21, TC2N, TCEAL9, TCN1, TCOF1, TDG, TDRD6, TDRD9, TDRKH, TEKTIP1, TENM2, TENM4, TERB2, TESC, TFF2, TGFA, TGFBR2, THBS4, THEMIS, THOC2, THUMPD2, TIGD3, TIGIT, TIMD4, TIPE1, TJP3, TLCD5, TLE6, TLR8, TM6SF1, TM6SF2, TMC5, TMED6, TMEM154, TMEM158, TMEM170B, TMEM171, TMEM256, TMEM278, TMEM41A, TMEM45B, TMEM92, TMIGD2, TMPRSS2, TMSB4Y, TMT1A, TNFSF14, TNFSF8, TNNI2, TNR, TNRC6A, TNRC6B, TNRC6C, TOP1, TOP3B, TOX, TOX3, TPPP, TPRG1, TRA2B, TRAF3IP3, TRAT1, TREH, TRIM10, TRIM16, TRIM29, TRIM50, TRIM56, TRIM71, TRIOBP, TRPC5, TRPC6, TRPM8, TSHZ2, TSPAN10, TSPAN2, TSPAN32, TTBK1, TTC22, TTC3, TTC6, TTF1, TTLL7, TTN, TUBA3D, TUBB1, TUBB2B, TUBB4A, TUBGCP4, TWIST1, TXNDC5, TXNIP, U2SURP, UBAP2, UBASH3A, UBD, UBN1, UBXN4, UBXN7, UGDH, UGT1A4, UGT1A6, UGT1A8, UGT2A3, UGT2B11, UGT2B17, UGT3A1, UGT3A2, UNC5CL, UNC93A, UPF2, UPF3A, UPF3B, UPK3A, UPP2, USH2A, USHBP1, USP16, USP42, USP43, USP51, USP8, USP9Y, UTY, VAMP1, VAMP2, VAV2, VDR, VENTX, VEPH1, VPREB3, VWA7, WASF2, WASHC2C, WBP1, WBP4, WDR18, WDR36, WDR44, WDR70, WDR72, WDR97, WIPF2, WNK4, WNT3, WNT4, WNT5A, WWC1, WWC2, XCL2, XCR1, YAF2, ZAP70, ZBTB16, ZBTB20, ZBTB7A, ZBTB7C, ZC3H12B, ZC3H12D, ZC3H13, ZC3H15, ZC3H6, ZCCHC17, ZCRB1, ZDHHC11, ZDHHC11B, ZDHHC20, ZDHHC23, ZFC3H1, ZFHX2, ZFHX4, ZFY, ZG16, ZGPAT, ZKSCAN1, ZMAT1, ZNF106, ZNF217, ZNF235, ZNF292, ZNF316, ZNF320, ZNF322, ZNF358, ZNF37A, ZNF395, ZNF418, ZNF442, ZNF462, ZNF567, ZNF570, ZNF595, ZNF597, ZNF648, ZNF671, ZNF683, ZNF700, ZNF714, ZNF749, ZNF793, ZNF804A, ZNF827, ZNF831, ZNF91, ZNG1E, ZRSR2, ZYG11A
Column: EMS222181-supplement-Table_S1.xlsx-S15-Unnamed_1

Paper: PMC7619738
